Paper: PMC3733767
Source: Rummagene, which extracts columns of genes from supplementary tables. Genes are given as human symbols even where the study used another organism, and not in the table's order.

Column: 1476-069X-12-58.nxml--Gene_Symbol
Caption: further purified using RNeasy columns (Qiagen). RNA quality was assessed using an Agilent Bioanalyzer. **1**  Candidate genes that were examined for their associations with in utero arsenic exposureAKR1C3ENPP2HMOX1LEPNFE2L2TYMSAQP9AS3MTSLC39A2
Genes (9): SLC39A2, AS3MT, ENPP2, LEP, AQP9, NFE2L2, HMOX1, TYMS, AKR1C3
